Paper: PMC9272908
Source: Rummagene, which extracts columns of genes from supplementary tables. Genes are given as human symbols even where the study used another organism, and not in the table's order.

Column: fimmu-13-915244.nxml--Gene
Caption: M. tuberculosis DNA detection was performed targeting the M. tuberculosis internal transcribed spacer (ITS) (**Table 1**)  Primers used for the response to infectionACTBGAPDHM1 genesTNFIL1BIL6IFNGCXCL10M2 genesIL10TGFBIL1RACD163BTN isoform genesBTN3A1BTN3A2BTN3A3BTN2A1BTN2A2C. burnetii geneCB COM-1MTB ITS
Genes (16): ACTB, BTN2A1, BTN2A2, BTN3A1, BTN3A2, BTN3A3, CD163, CXCL10, GAPDH, IFNG, IL10, IL1B, IL6, NCAPG2, TGFB1, TNF
